Source: Rummagene, which extracts columns of genes from supplementary tables. Genes are given as human symbols even where the study used another organism, and not in the table's order.

Genes (83): ADGRB1, AKT1, ANGPT1, ANGPT2, ANGPTL3, ANGPTL4, ANPEP, CCL11, CCL2, CDH5, CNMD, COL4A3, CXCL1, CXCL10, CXCL3, CXCL5, CXCL6, CXCL8, CXCL9, EFNA1, EFNA3, EFNB2, EGF, ENG, EPHB4, EREG, FGF1, FGF2, FGFR3, FLT1, HAND2, HGF, HIF1A, HPSE, ID1, ID3, IFNA1, IFNB1, IFNG, IGF1, IL1B, IL6, ITGAV, ITGB3, JAG1, KDR, LAMA5, LEP, MDK, MMP2, MMP9, NOTCH4, NRP1, NRP2, PDGFA, PECAM1, PF4, PGF, PLAU, PLG, PLXDC1, PROK2, PTGS1, S1PR1, SERPINF1, SPHK1, STAB1, TEK, TGFA, TGFB1, TGFB2, TGFBR1, THBS1, THBS2, TIMP1, TIMP2, TIMP3, TNF, TNFAIP2, TYMP, VEGFA, VEGFC, VEGFD
Column: v1.xml-Table_1-Functional_Groups

Paper: PMC2916066
